Source: Rummagene, which extracts columns of genes from supplementary tables. Genes are given as human symbols even where the study used another organism, and not in the table's order.

Genes (36): AURKB, BRAF, BTK, CDK5, CSK, EGFR, EIF2AK4, FGR, FYN, GCK, HCK, ILK, IRAK3, LYN, MAP2K1, MAP2K5, MAP3K1, MAP3K2, MAP3K20, MAP3K4, MAP4K5, MAPK9, MET, MLKL, PIK3C3, PIKFYVE, PTK2B, SIK3, SLK, SRC, STK10, STRADA, SYK, TAOK2, TEC, TNK2
Column: v1.xml-Table_1-Kinase_name

Paper: PMC3142620
